Paper: PMC4452026
Source: Rummagene, which extracts columns of genes from supplementary tables. Genes are given as human symbols even where the study used another organism, and not in the table's order.

Column: v1.xml-Table_1-Gene
Genes (11): SEPTIN4, SEPTIN9, SEPTIN11, SEPTIN10, SEPTIN3, SEPTIN12, SEPTIN14, SEPTIN7, SEPTIN6, SEPTIN8, SEPTIN1
